Paper: PMC12234322
Gene lists read by software from the paper's tables and supplementary files (Rummagene). Names were converted to human gene symbols, whatever the organism studied; row order is not kept.

Column: Table3.xlsx-Common_Pathway_List-Symbol
Genes (407): RPL17, MYH11, RPL6, NDUFA11, BIRC6, CDK11A, RPL22, ILKAP, RPL26, HIP1, FIS1, NDUFA12, MYH4, MAOA, NCK2, CTTN, DNAJA1, PLD3, CTSD, DNM3, CPS1, RPS17, PLCB1, NDUFA6, HDAC2, ATG7, RHOT2, DIAPH1, NDUFB3, RPS2, MYH2, AMFR, ITPR2, F2, POLR2G, EZR, HMGCS2, RPS19, RPL13, CBL, HSPB6, LDHD, NDUFB1, PLCB4, SKP1, MYH13, MCU, CD14, HSPB2, CLTA, COX7A1, HSPH1, FLNA, DNAJC10, COX6B1, CASP7, GNAQ, NDUFB8, NAPA, MYL1, COX15, CAV1, DNAJC8, ILK, CPT1A, MYH8, NDRG1, PPP1R12A, ATP1A4, HSP90AB1, ITGB4, ITGA2, HSPB1, RPL5, H1-2, NDUFA7, G6PD, MYH1, NDUFB11, ABCA1, MFN1, BCL2L1, EIF2AK2, RPS23, NDUFA2, RPL21, ARF6, HDAC1, NOS3, GSTM2, HSP90B1, ATP5MF, PARVA, ARF4, NDUFA9, ARHGEF1, MLYCD, OTC, RPL11, ATP1A3, RPL22L1, CPT1B, GPD2, NCKAP1L, MT-ND4, CSK, MTOR, PIP5K1A, CASQ1, HSCB, COX6A1, ATP5PD, ITGAV, GPX8, NDUFS4, RPL18, CYB5B, GSR, NDUFB4, CAMK2G, CAMK2D, PPP2R5B, PRKAA2, MT-CO1, CACNA1S, APAF1, BID, POLR2L, RPS16, NDUFS8, PPP2R1A, RPL10, APEX1, CHP1, NAMPT, ATPAF2, ATP1A2, PARP1, HSD17B10, PARVB, HSPA12B, AKT1S1, PRKAB2, GABPA, ARF5, ATP5PO, ACO2, CAMK2A, PTPA, ITPR3, RHEB, ANAPC2, ANAPC4, MT-ND2, DNAJC2, DNAJC16, CLTC, PRKAA1, NSF, CUL2, DNAJC7, DNAJB12, LIMS1, HSPA13, DNAJB2, ITGB5, NEDD4L, CYFIP2, PLD4, HSPB8, RHOG, CYFIP1, MT-ND5, H1-0, NDUFB9, RPL12, ADRB3, NDUFV2, NDUFS3, NDUFB6, RPL4, CASP6, SMURF1, MYH14, RPL19, DNAJC13, PIKFYVE, KNG1, ELOC, NDUFS2, COX7A2, CASP8, DHODH, POLR2B, MAP1LC3B, CACNB3, ATG5, ITGAX, RPS14, NDUFA5, PRKAG2, MYL3, DNAJC9, NDUFAF1, PRKAG1, PLCB3, MSN, ARFIP2, GOSR1, ITGAL, NAPEPLD, FYN, CPOX, ATPAF1, RPL14, RPS12, NDUFAB1, IRS1, RPS20, HTRA2, NAPG, LBP, GNB1, RPL27A, LDHC, PPP2R5D, NCK1, ACSS2, ARHGAP5, MYH7B, CLTB, MFN2, GNG2, MYL6, PLCG1, BAG1, RPS8, RPS3, ATP1B2, MLST8, CFL2, CDK5, ATP1A1, RPS7, POLR2A, NDUFA13, ARHGEF12, CACNB1, CFL1, CDC23, ITGA6, ARHGEF6, EIF4B, CASP1, NCKAP1, GSTP1, RPL31, RHOB, NQO1, RPL15, ANAPC5, PPP2R1B, DGKZ, GNB2, ATP5MG, POLR2H, MGST3, MAPK14, RPL23, RPL13A, RPS15, NDUFB10, GOT2, BPGM, PPP1CA, GNG7, ASAP1, RHOA, DLAT, GPX3, NDUFS7, ADAM10, GLUD1, RHOT1, ATG4B, MYH3, ITGA1, PTK2, RPL38, ATG3, PPP2R2A, PPP2CA, RPL18A, LDHA, DLD, DNM2, AP2A2, PPP2R5E, LDHB, RPL3, NDUFS1, PTBP1, GPX7, ITGB3, GOSR2, ATG16L1, RPS11, HLA-E, DNM1, COX5A, ITGA5, DCTN1, IQGAP2, MYH7, COXFA4, RPS21, NDUFA8, RPL24, COX4I1, HSPD1, RPS5, ATP12A, RPL8, HSPA12A, POLR2D, EIF5B, PAM16, MGST1, CAMK2B, GPLD1, DNAJC19, PRKAB1, DNAJC11, MAOB, CRYAB, ACLY, NDUFB5, HSPA4L, FKBP1A, PXN, GPX1, GSTM1, RPS9, PLCG2, DNAJB11, HSPE1, CDH1, COX7A2L, PPP2R2D, B2M, MYL11, ITGAM, NDUFB7, RHOC, NDUFV1, ITGA3, RPL9, BAD, GSTZ1, CUL1, MYH10, ARHGAP26, GNA13, DNAJB6, HLA-A, NDUFS6, ITGA7, NDUFA10, GSTK1, DNAJB4, DNAJC3, FN1, RPL7, RPS13, GABARAP, RPL10A, EGFR, RPS6, GPX4, MYO18A, IQGAP1, GABARAPL2, MYH9, CYB5A, RPL35A, ATP1B1, ITGB2, MT-ND1, NDUFA3, H1-3, ANAPC1, RPS18, HMOX1, RPS10, AIFM1, PPP2R5A, MAP1LC3A, ATP1B3, RPL30, CACNA2D1, RPL27, NDUFV3, GNA11, RPS27A, EIF5, ITGB1, GNB4
